Gene lists read by software from the paper's tables and supplementary files (Rummagene). Names were converted to human gene symbols, whatever the organism studied; row order is not kept.

Genes (115): ALDH9A1, C4B, TBC1D1, ARL6IP1, RFTN1, CKAP2, C18orf32, LAMB3, DCUN1D3, TPTEP2-CSNK1E, CCN2, HAT1, RUMY4, ERAL1, CYP51A1, UBE2V1, EGR1, HSPE1-MOB4, CDRT4, PLEKHA4, DUSP4, PKP2, REEP3, CHD7, DEPDC1B, CCZ1, TPRG1L, ARPIN-AP3S2, DYNC1LI2, GPR75-ASB3, XPO6, ANGPTL4, FSTL1, SRGAP2B, ALPK2, RND3, ATF1, DOCK4, HINT3, LIMS3, MOB4, RGS7, ERRFI1, C8orf44-SGK3, TCN2, NDRG1, GOLGA8H, SPRY4, TSLIG3B, LOX, SNX14, COMT, ADAM19, AOC3, FASN, DDAH1, OTUD1, C1GALT1, HSD17B12, G0S2, PARD3B, SERPINE1, PCDH11Y, ANKRD37, H3-3A, PMVK, C4B_2, CA9, B4GALT6, HDAC1, TICAM2, DAZAP2, SARS2, BCAT1, STK40, AK3, PTCD1, MEST, CDK6, HNRNPH2, GALNT4, SF3B6, CXCL8, LIMS4, KLHL23, BLOC1S5, ASRGL1, NT5E, SULT1A4, HMOX1, TNFAIP3, KIF14, TIMP3, EMB, DUSP6, SUMF1, OSTM1, SNX3, JMJD7-PLA2G4B, CASD1, TRIM58, NR1D1, LOXL2, NDUFA6, LRIG1, TBC1D3C, TFPI2, TRAF1, GRPR, WASL, TOX, SCD, DCLK1, EDC3, AOX1
Column: JCMM-22-1272-s003.xlsx-NC-2-VS-SI-PVT1_GeneDiffExpFilt-Symbol
Caption: EZH2 and scramble negative control(si‐NC) purchased from Invitrogen and have been summarized in Table **S2**  Table S2 Analysis of the RNA transcriptome sequencing data  Click here for additional data file

Paper: PMC5783862
